Paper: PMC7988993
Source: Rummagene, which extracts columns of genes from supplementary tables. Genes are given as human symbols even where the study used another organism, and not in the table's order.

Column: 12890_2021_Article_1464.nxml--Primer_name
Caption: β-actin was taken as an endogenous reference. The primers used are presented in Table **1**  The primer sequences of RT-qPCR (F, forward; R, reverse)NF-κB/p65NOX1NOX2NOX3NOX4NOX5DUOX1DUOX2β-actin
Genes (7): DUOX2, DUOX1, NOX4, CYBB, NOX3, NOX1, NOX5
